Source: Rummagene, which extracts columns of genes from supplementary tables. Genes are given as human symbols even where the study used another organism, and not in the table's order.

Genes (17): P2RY6 TXNIP CASP1 SOD2 TNFRSF1B TNFAIP8 NFKB1 NAMPT TXN IL1B NLRP3 NCF1 NCF2 TIPE2 CYBB NCF4 HIF1A
Column: antioxidants-11-02376.pdf-2-Unnamed_0

Paper: PMC9774280
